Paper: PMC9865019
Gene lists read by software from the paper's tables and supplementary files (Rummagene). Names were converted to human gene symbols, whatever the organism studied; row order is not kept.

Column: pharmaceutics-15-00031.nxml--Gene_Reference_Sequence_of_NCBI
Genes (12): CHRFAM7A CHRNA10 CHRNA2 CHRNA3 CHRNA4 CHRNA5 CHRNA6 CHRNA7 CHRNA9 CHRNB2 CHRNB3 CHRNB4
